Source: Rummagene, which extracts columns of genes from supplementary tables. Genes are given as human symbols even where the study used another organism, and not in the table's order.

Genes (35): ABCA1, ZSWIM6, AP1S2, ZBED2, DAB2, TSHZ2, TIMP1, F13A1, CXCL16, SHC4, LRBA, STXBP2, NFE2, COLEC12, MS4A7, RASGRP2, OMD, SETBP1, WARS1, GPR34, ST6GALNAC3, CD209, LYN, FOLR2, FCGR2A, EPB41L3, CYP1B1, CSF1R, MS4A6A, RBP7, SLC8A1, CD93, CD14, GPBAR1, PTX3
Column: CTM2-16-e70592-s001.docx-2-EIM_index

Genes (33): ASPM, ATAD2, ATXN1, EIF1, RPS23, KIR2DL4, GNG2, SLC9A9, RORA, TOP2A, SULT1C2, TYMS, MKI67, SH3BGRL3, TPX2, ZFP36, NUSAP1, CCNB1, ITGA1, VPS37B, LRRN3, PTTG1, DUSP4, CTSE, RNF125, TFF2, QTMAN, PSMB9, RRM2, GZMK, ZNF331, CXCR4, TFF1
Column: CTM2-16-e70592-s001.docx-2-Unnamed_1

Paper: PMC12779932
